Paper: PMC12395708
Source: Rummagene, which extracts columns of genes from supplementary tables. Genes are given as human symbols even where the study used another organism, and not in the table's order.

Column: 12967_2025_7006_MOESM2_ESM.xlsx-Sheet1-Gene_names
Genes (540): A1BG A2M ABI3BP ACE ACP1 ACTBL2 ACTG1 ACTN1 ACTN4 ACTR2 ACTR3 ADAMDEC1 ADAMTS13 ADAMTSL2 ADAMTSL4 ADGRF5 ADH5 ADIPOQ AFM AGT AHSG AK1 AK2 ALAD ALCAM ALDOB ALDOC AMBP ANGPTL3 ANGPTL6 ANPEP AOC3 APEH APMAP APOA1 APOA2 APOA4 APOB APOC1 APOC3 APOC4 APOD APOE APOF APOH APOL1 APOM APP APRT ARHGAP1 ARHGAP18 ARHGAP45 ARHGAP6 ARHGDIB ARPC1B ARPC2 ARPC3 ARPC5 ARRB1 ATR ATRN AZGP1 B2M B3GNT2 BASP1 BCHE BID BIN2 BLVRA BST1 BTD BTK C12orf56 C1QA C1QB C1QC C1R C1RL C1S C2 C4A C4B C4BPA C4BPB C5 C6 C7 C8A C8B C8G C9 CADM1 CALD1 CALML5 CALU CAMP CAND1 CAP1 CAPN1 CAPNS1 CAPZA1 CAPZA2 CAPZB CAT CAVIN2 CBR1 CCDC183 CCL14 CCL5 CCS CCT3 CCT8 CD109 CD14 CD163 CD44 CD59 CD5L CD84 CD9 CD93 CDC37 CDH1 CDH13 CDH2 CDH5 CDH6 CDV3 CEP290 CETP CFB CFHR1 CFHR2 CFHR3 CFHR5 CFP CHGA CHL1 CLIC1 CLIC4 CLTC CLU CNDP1 CNDP2 CNN2 CNTFR CNTN1 COL18A1 COL1A1 COL6A1 COLEC10 COLEC11 COMP CORO1A CORO1C COTL1 CP CPB2 CPN1 CPN2 CRISP3 CRKL CRLF3 CRP CRTAC1 CSF1R CSK CST3 CST6 CTBS CTSB CTSS CTSZ DAG1 DARS1 DBH DBI DBNL DCD DIAPH1 DMTN DNAH12 DNM1L DPEP2 DPP4 DPYSL2 DSC1 DSC3 DSG1 DSG2 DUSP3 ECM1 EEF1D EEF1G EFEMP1 EHD3 ENDOD1 ENO1 ENO2 ENPP2 ERP44 ESD F10 F11 F12 F13A1 F13B F2 F5 F7 FABP5 FAM3C FBLN1 FBLN5 FBN1 FCGBP FCGR3A FERMT3 FGA FGFR1 FGG FGL2 FHL1 FKBP3 FLNA FLT4 FN1 FN3K FSTL1 FYB1 G6PD GBE1 GC GDI1 GDI2 GGH GLOD4 GMFG GP1BA GP5 GP6 GPI GPLD1 GPX1 GPX3 GRB2 GSN GSPT1 GSTP1 H6PD HABP2 HBA2 HBB HBD HEG1 HGFAC HINT1 HK1 HP HPR HPRT1 HPSE HPX HRG HSP90AB1 HSPG2 HYOU1 ICAM1 ICAM2 ICOSLG IGF2 IGF2R IGFALS IGFBP1 IGFBP2 IGFBP3 IGFBP4 IGFBP5 IGFBP6 IGFBP7 IKBKE IL1RAP IL6ST INHBC IQGAP2 ITGA2B ITGA6 ITGB1 ITGB3 ITIH2 ITIH3 ITIH4 KIAA0513 KIT KLHDC10 KLKB1 KNG1 KRT1 KRT14 KRT6A KRT9 LAMB1 LAMP1 LAMP2 LASP1 LBP LCAT LCP2 LDHB LECT2 LGALS1 LGALS3BP LGALSL LILRA3 LIMS1 LPA LRG1 LRP1 LRRFIP2 LTBP1 LUM LYZ MAN1A1 MANF MAPRE1 MAPRE2 MASP1 MASP2 MB MBD5 MBL2 MCAM MEGF8 MET MGLL MIF MINPP1 MMP2 MMRN1 MMRN2 MPI MPP1 MST1 MYL6 MYL9 MYLK NAP1L1 NAP1L4 NAPA NAPRT NCAM1 NCK2 NEXN NHERF1 NID1 NRGN NSFL1C NUTF2 OAF OGN OLFM1 ORM2 OSTF1 OTUB1 P4HB PA2G4 PACSIN2 PARVB PCBP1 PCDH12 PCMT1 PCOLCE PCSK9 PCYOX1 PDAP1 PDCD10 PDE5A PDIA3 PDIA5 PDIA6 PDLIM7 PEA15 PEPD PF4 PF4V1 PFN1 PGD PGLYRP2 PGM1 PGM2 PI16 PI3 PIGR PIP4K2A PIP4K2B PLA2G7 PLEK PLG PLTP PLXDC2 PON1 POSTN POTEJ PPBP PPM1A PPP1CA PPP2R1A PRAP1 PRDX1 PRG2 PRG4 PRKCB PRKCSH PROC PROCR PROS1 PROZ PSMA6 PSTPIP2 PTGDS PTGES3 PTPN18 PTPN6 PTPRG PTPRM PVR PYGB PYGL PZP QSOX1 RAB14 RAB7A RAN RANBP1 RARRES2 RASGRP2 RBP4 RDX RGCC RGS10 RGS18 RNH1 ROBO4 ROCK2 RSU1 S100A12 S100A4 S100A6 S100A8 S100A9 SAA1 SAA2 SAMD9L SBSN SELENOP SELL SELP SEMG1 SERPINA1 SERPINA10 SERPINA3 SERPINA4 SERPINA5 SERPINA6 SERPINA7 SERPINB6 SERPINC1 SERPIND1 SERPINF1 SERPINF2 SERPING1 SFN SHBG SKAP2 SLC38A10 SLC3A2 SNAP23 SNCA SND1 SNED1 SOD3 SPARC SPARCL1 SPINK5 SPP2 SPTBN1 SRC SRI SSC5D STIM1 STXBP2 SYK SYTL4 TAGLN2 TALDO1 TBCA TBCB TFRC TGFB1 TGFBI TGOLN2 THBS1 THBS4 TIMP1 TJP2 TLN1 TMEM40 TMSB10 TMSB4X TPM1 TPM4 TPP2 TREML1 TRIM17 TUBA4A TUBB1 TWF2 TXN UBE2L3 ULK3 UMOD UNC13D URB1 UROD USP5 VASN VASP VCAM1 VNN1 VTN VWF WAS XIRP2 XPNPEP1 YARS1 YWHAG YWHAH YWHAQ YWHAZ ZYX
